Paper: PMC9010174
Gene lists read by software from the paper's tables and supplementary files (Rummagene). Names were converted to human gene symbols, whatever the organism studied; row order is not kept.

Column: ECAM2022-5764107.nxml--Target
Caption: not shown in PPI. The details of the 45 potential targets are listed in **Table 2**  Details of the 45 potential core targetsIL-6TNFPTGS2VEGFACCL2CXCL8IL-1BIL-10MPOCASP3EGFIL-4VCAM1ICAM1NOS3IFNGNOS2SELEPPARGCRPCXCL10IL-2SERPINE1SPP1CD40LGIL-1ASTAT1CXCL2NFE2L2THBDSOD1PTGS1PON1GJA1CYP1A1CYP3A4RXRANR1I2CYP1B1ODC1XDHAKR1C1ERBB3LTA4HBIRC5
Genes (44): AKR1C1, BIRC5, CASP3, CCL2, CD40LG, CRP, CXCL10, CXCL2, CXCL8, CYP1A1, CYP1B1, CYP3A4, EGF, ERBB3, GJA1, ICAM1, IFNG, IL10, IL1A, IL2, IL4, IL6, LTA4H, MPO, NFE2L2, NOS2, NOS3, NR1I2, ODC1, PON1, PPARG, PTGS1, PTGS2, RXRA, SELE, SERPINE1, SOD1, SPP1, STAT1, THBD, TNF, VCAM1, VEGFA, XDH
